Paper: PMC9131461
Gene lists read by software from the paper's tables and supplementary files (Rummagene). Names were converted to human gene symbols, whatever the organism studied; row order is not kept.

Column: ic1c03957.nxml--complex_yield
Genes (6): C3 C7 C5 C6 C4A C2
